Paper: PMC12311085
Source: Rummagene, which extracts columns of genes from supplementary tables. Genes are given as human symbols even where the study used another organism, and not in the table's order.

Column: 262_2025_Article_4132.nxml-Table_1-Gene_name
Genes (7): COL6A3 CTHRC1 DPP4 OXR1 S100A2 SOD2 STX5
